Paper: PMC9822106 (part 123 of 178)
Source: Rummagene, which extracts columns of genes from supplementary tables. Genes are given as human symbols even where the study used another organism, and not in the table's order.

Column: pcbi.1010761.s009.xlsx-Epi_GEMs-V5090
Genes (37): CD83, EEIG2, SPTBN1, ERCC5, BIRC3, COLEC12, IFITM3, ALOX5, SELE, OSGIN2, BEST1, PGM2L1, HIRA, NOL10, ICOSLG, SLC39A8, DUOX2, ZNF540, MICAL2, HCAR3, HACD1, EMB, FAM193A, CALCOCO1, STRADB, PTPRB, ADAP1, TAOK2, STMN1, ZNF700, VPS9D1, GATA2, ATXN2, SETD6, CD38, SLC35E2B, GAS7

Column: pcbi.1010761.s009.xlsx-Epi_GEMs-V5091
Genes (39): TDRD7, ZNF684, TMPRSS2, UBA7, CD302, KBTBD7, KIR2DL3, STAT5B, TTC16, MGRN1, PELI2, RASA4, NUDT7, MRTFB, CYP2R1, CX3CR1, APOBEC3F, BDKRB2, TIPARP, YPEL2, DENND11, DISC1, SLC45A3, BCAT1, LASP1NB, IL21R, ZNF569, HFE, ZNF814, A2M, ZNF100, ZSCAN16, NBPF9, KIAA0040, GPR82, MAL2, TLR1, CEACAM6, IRF9

Column: pcbi.1010761.s009.xlsx-Epi_GEMs-V5092
Genes (36): TGM2, CRIP2, HDDC3, OGFRL1, SAMD3, ACAA2, NRP2, PTGES, NAP1L5, XYLT1, MMP14, CEMIP, PROCA1, PELI3, LEMD3, DUOX2, PYROXD2, SUMO4, FNIP2, MUC4, ID1, TET3, PPIAL4G, LIPA, FAR2, ZNF564, CA11, MTSS1, RFLNB, SBSN, CFAP410, BIRC5, TPRG1, RAB8B, RASGEF1B, INSL3

Column: pcbi.1010761.s009.xlsx-Epi_GEMs-V5093
Genes (42): OLFML2B, UBA7, PCOLCE2, PPP1R9B, FICD, SST, XKR8, GABBR1, AKAP7, PTPRJ, LILRA1, CYP4F22, ZNF783, CYB561D1, LHFPL6, NEMP2, MILR1, GSR, ZNF222, GMEB1, TBKBP1, SMKR1, QTMAN, DNAAF9, DNHD1, AMIGO2, TARS3, FGFBP2, PLCXD1, PTX3, CLASP2, MIDN, TRIQK, CYP2R1, APCDD1, SERPINH1, FANCB, CDK1, MAL2, MMP2, SAT1, ADCY7

Column: pcbi.1010761.s009.xlsx-Epi_GEMs-V5094
Genes (33): PHKA2, RHOBTB3, TUBGCP4, C9orf72, CCDC191, ZNF800, FYCO1, FPR2, ITPKB, SLC4A8, GALNT10, CNNM3, RDH13, TXK, RASSF6, CALCRL, FCHSD1, DMGDH, ZNF567, FAM13A, SLC38A12, ZNF296, ZNF518B, ZNF100, BCDIN3D, TET3, LEMD3, JDP2, RARA, CHM, ANPEP, JAZF1, PROSER3

Column: pcbi.1010761.s009.xlsx-Epi_GEMs-V5095
Genes (41): C1QA, ACSM3, CCDC88B, MFAP5, GREM1, ZNF559, DENND4B, ZNF783, RRAGD, TFEB, CD74, JHY, STARD9, GAB1, WIPF3, AXL, ABR, ZNF287, ZNF880, ZNF516, MACIR, TMEM170B, ACP5, NIBAN1, KLK8, HUS1B, DTHD1, PTGIR, TUT1, CD4, COLGALT2, GDF11, RRN3, CCNA2, PDGFRA, RSAD1, IGFL2, ACSF3, S100A7, PRPS1, TXK

Column: pcbi.1010761.s009.xlsx-Epi_GEMs-V5096
Genes (43): CD81, USP49, PRKAA1, CXCL12, SMCO4, YJEFN3, PLCH2, VNN2, NFIB, MESP1, SNX30, OGFRL1, KCNK6, RHOJ, ZEB1, PTGER4, MAML1, MMEL1, CNNM2, NRP2, MSC, CTSZ, TRIM35, C1orf21, S100A8, LEPR, FXYD7, PKIG, ZNF518B, MAP3K10, SBK1, LAIR2, MACC1, ZNF799, PLPP3, MSH3, TVP23C, STK32C, UBE2S, PDZD4, A2M, ZNF484, PROSER3

Column: pcbi.1010761.s009.xlsx-Epi_GEMs-V5097
Genes (40): KDM4C, COL6A3, PIP5K1B, TMEM161B, SYNPO2, ZNF585B, LGALS3BP, PLEKHN1, SERF1A, CCR7, ERMP1, CENPB, C5orf22, BCO2, ZNF230, GALT, ATP2B1, RAB39B, SAP25, DLC1, FCER2, MX2, LPIN2, IL13RA2, CD247, TSPAN5, STARD4, ZNF687, TUBB2B, CREM, ZNF227, UBE3D, CDKN1A, SMC1A, SLAMF7, ERRFI1, SULT1A3, ST6GAL1, STATH, CTHRC1

Column: pcbi.1010761.s009.xlsx-Epi_GEMs-V5098
Genes (39): ZNF821, H2BC5, SMURF2, PIGM, SMAD5, EIF5A2, IFI30, MTMR10, RANBP10, LYRM1, PTGDS, COL4A2, ANKRD44, GPM6B, GJB2, AHR, SCG5, HSH2D, MALL, APCDD1, LMTK2, F5, EEIG2, C5AR2, PGBD2, KREMEN2, ALOX5AP, POGLUT1, MDFIC, MLKL, COL1A1, SCEL, DHX38, STRBP, GAN, POSTN, ZNF844, LIM2, ITPK1

Column: pcbi.1010761.s009.xlsx-Epi_GEMs-V5099
Genes (38): LPIN2, ZNF169, SEC31B, CENPF, SLC1A7, AHCYL2, PTGS2, NEDD1, SLC4A8, FKBP4, CNNM2, MRGPRF, AZGP1, ARHGEF9, LRRK2, KLHL26, ZNF699, SMAD7, SLC15A4, SYP, ATE1, SERPINB8, GOLGB1, FCGR3A, ANKRD27, BOLA2B, SLF1, ZNF546, HERC5, IRAG2, CLNK, PAQR6, KLK5, DGKE, LTB4R, SORL1, MME, KCTD18

Column: pcbi.1010761.s009.xlsx-Epi_GEMs-V5100
Genes (38): CABLES2, NOTCH3, RSKR, ZNF514, EPHA4, OLFM2, RNASE7, CD19, C2CD3, KRT7, LIMS2, CCDC191, HEXD, OAS2, TUBA1A, NSUN6, TMOD2, MTERF2, MMP7, CLIC3, SAA2, NEMP2, TFDP2, CXCL9, PLCL2, RP9, EDN2, MPZL3, TMEM107, MLYCD, PDGFB, MTHFR, DENND11, AMTN, CIDEB, LCN2, GABPB2, ZNF280C

Column: pcbi.1010761.s009.xlsx-Epi_GEMs-V5101
Genes (45): RELT, ZSCAN25, GCNT4, DNAJB4, AP4E1, DPP4, ZNF124, TMEM191C, CREBZF, ASPN, ZNF480, FCER1A, C10orf95, GRK3, AK9, TGFBRAP1, HCK, CLEC14A, MPPE1, HSP90AA1, VAV3, BCL6, DUOX1, IGFBP6, TKTL1, NAP1L2, TMOD1, BOD1L1, ITPR1, ST6GAL1, NFAM1, ALPL, TMEM200A, DHX30, NPIPB5, OTUD7A, ZNF845, USP35, CD14, FMO5, SDE2, NPAT, KLRK1, VMAC, ZAP70

Column: pcbi.1010761.s009.xlsx-Epi_GEMs-V5102
Genes (40): PTGIR, HUS1B, KCTD12, VIM, RAB11FIP2, AKAP12, NFIL3, PTPN22, ETV2, HOXB4, BRICD5, LY6G5C, CXCL2, SERPINB9, SYNJ1, ABCD4, ACADSB, CPLX1, CLEC11A, TMEM131, C2orf42, SERPINB4, MCM5, ROBO4, KAT8, DCP1B, PXYLP1, CHRNA1, TP53INP1, KLF2, ZNF512, JMY, TUBB2B, KDM1B, GNG2, ZNF808, CD2, LIPT2, HPS3, PRRT3

Column: pcbi.1010761.s009.xlsx-Epi_GEMs-V5103
Genes (41): ZNF787, CD27, ZNF414, POU2AF1, SEL1L3, YY2, MMS22L, LMNB1, LY75, TNIK, USP24, SMAD7, CARF, CCR1, YOD1, ZNF48, MNT, CD302, KRT6B, P2RX5, ZBTB41, TMEM255B, MRGPRF, CAVIN2, MPV17L, IFNG, CIART, ETFBKMT, ANK3, VEGFA, ACSL1, KPNA5, SMIM43, KLK5, KRABD2, RUBCNL, CCR4, KIF2A, RFX1, NPIPA1, TIMP2

Column: pcbi.1010761.s009.xlsx-Epi_GEMs-V5104
Genes (41): SP4, CRTAM, MED26, FHL3, FAAP100, PIK3CD, WDFY3, RCOR1, C2CD4B, BCO2, CHRNB1, CST3, DIP2B, RUNX2, SYCE1L, LILRA6, SIMC1, FXYD1, IL36RN, BCL2L1, IL11RA, VPS9D1, VWA5A, SBF1, CD248, MITF, NDRG1, TMEM140, C2CD5, BTAF1, SRF, SOAT1, ZBTB37, TSHZ2, PRRC2A, HEATR1, UPK1B, PANK4, SLC16A6, SDS, TTC33

Column: pcbi.1010761.s009.xlsx-Epi_GEMs-V5105
Genes (39): PNP, DCP1B, CHST15, ARMC2, KLRC4, PDPR, ENO2, KCNJ8, ANKRD35, MFAP2, CPEB4, RFX2, CA5B, IL11RA, KRT81, FOXO4, GBA2, GALK2, ZNF124, ZCCHC3, SUSD1, FILIP1L, HBA2, RFX3, PDE6G, TNFRSF13C, NOXA1, IGF1, CAMK1D, ZNF585A, OLFML2A, MRPS24, SESN1, KLHL27, SGTB, FOXO1, SMAD5, SPINK6, SLC16A13

Column: pcbi.1010761.s009.xlsx-Epi_GEMs-V5106
Genes (44): HGSNAT, ACP5, CPA5, CDH13, ID2, SENP6, TFPI2, AKNA, CHI3L1, MAP3K8, SARDH, EOMES, TGFBR3, BAMBI, TIMD4, MAGEH1, AGAP2, VPS11, GNG11, IL18R1, RANBP6, GNB4, IER5, ADCK1, ZNF821, HVCN1, WBP2NL, CSF2RA, NCR3, CD248, KIR3DL1, GTPBP2, NRL, CD177, BTN3A3, SOX17, EXTL3, SP4, MYL9, NREP, STARD4, PDP2, SYP, SVIL

Column: pcbi.1010761.s009.xlsx-Epi_GEMs-V5107
Genes (38): TXNRD1, TFPI2, NEK4, MYBL1, SERPINB2, PLCG2, COL8A1, MICA, COL3A1, EPS8L1, RGS13, HOXB2, MYL5, COL5A3, TNXB, CD79B, ANKDD1A, LTB, NDST2, TMEM116, PPP1R3F, NRGN, MICAL1, TET3, EGR2, COL5A1, NSG1, COL6A1, PFKFB4, LIM2, LOXL2, TNNT3, F3, CLDN14, CTSD, VPS13D, PALM, SLC16A6

Column: pcbi.1010761.s009.xlsx-Epi_GEMs-V5108
Genes (39): ECM1, CYYR1, RTN1, PDGFRB, ATP1A3, HES4, ACSL1, AEBP2, ZNF44, RUNX2, F8, PHC1, GNG4, PPM1L, ZNF563, TMIGD2, VSTM1, TATDN2, FIZ1, CCL2, ZNF230, ARHGAP18, ZNF439, POLG2, HBB, IL11RA, LIF, ZBTB21, NINJ2, CAPN12, TSPYL4, NLRX1, ERCC6L2, IL4I1, RINL, ENPP5, C1QC, SFRP4, MUC16

Column: pcbi.1010761.s009.xlsx-Epi_GEMs-V5109
Genes (45): RNF170, CASP10, TOR4A, SPSB2, MEMO1, TCAF2, AJM1, DCN, TSPAN5, ASPM, HACD4, CORO1C, POLG2, KIAA0930, GDF11, IRF2BPL, ZNF689, SPG11, TMEM200A, LGALS3BP, DENND4A, SLC4A8, ZNF699, KDM4C, PRR5L, BTAF1, TMEM144, SHLD1, SERPINF1, ST3GAL6, IL1R1, MRC1, RAB39B, CD200, CCL4, ZC3H10, LMBRD2, PECR, CAPN15, CP, C12orf42, PPP1R3F, CYTL1, AGFG2, ZFYVE26

Column: pcbi.1010761.s009.xlsx-Epi_GEMs-V5110
Genes (40): CEP126, PRR12, TMEM158, FMNL3, CIMIP2B, CXCR6, SP140, KDM5D, JUN, SUCO, CCL17, ADAMTS4, CCDC184, SIRAL2, ZNF263, RAP2C, BCL11A, LBH, DSE, KCNJ2, EMB, CAVIN3, ABR, SECTM1, OSGEPL1, MS4A6A, CIITA, NR4A1, TIMD4, CYGB, MYO15B, SH2D3C, CD40LG, IL6R, EXOC2, ARHGAP29, ACP3, NSMAF, CATSPER2, RNASEK

Column: pcbi.1010761.s009.xlsx-Epi_GEMs-V5111
Genes (42): CABLES2, MYO15B, NUP210, GPR68, FGR, FCER1G, ROBO4, LAMP5, BPIFB1, SYNGAP1, KIAA0825, JSRP1, SOCS2, ZNF184, RNF157, RYBP, CCDC102B, RAPGEF3, ZNF813, RNF214, GRN, RHOJ, GNB5, NEXN, BCL2, DOP1A, SIRT1, TLR7, TBC1D14, DPT, FANCA, CD38, NEMP2, APOBEC3D, RBP5, SP140, METRNL, DHX37, ATG16L2, PHAF1, FXYD6, TBX1

Column: pcbi.1010761.s009.xlsx-Epi_GEMs-V5112
Genes (41): LYRM7, BNC2, ACOT4, CYTH3, EMILIN1, TNFRSF10D, GDPD1, ZNF764, TTC22, PADI2, IFIT2, WDSUB1, FAM177B, PTPRN2, MPP1, PIGN, EHMT1, NREP, SEPSECS, RDH5, FSCN1, RPS3, PTHLH, GPR160, RFX5, DERL3, WDR37, ZKSCAN8, ZNF417, KLRC2, PIK3CD, U2AF1L4, ZNF814, ACTB, OAF, SOD3, RCSD1, KRTDAP, MOB1B, AHR, FASLG

Column: pcbi.1010761.s009.xlsx-Epi_GEMs-V5113
Genes (40): ACSS2, SERPINE1, FCHO1, ITPRID2, DOP1A, KCTD21, KIR2DL4, NPPC, TTC22, ACADSB, DUOX2, TANGO6, PDE9A, TTC32, PALM, ZNF80, TOGARAM2, CACUL1, FLVCR1, ARMCX4, TMPRSS11E, CXCR2, ZNF287, MBOAT1, ANKHD1, ANKRD52, ZEB1, ADA2, PM20D2, ESAM, KDM1B, EPHA4, IKZF4, KCNE3, LAYN, EPB42, IRGQ, CPNE2, ZNF26, ZNF181

Column: pcbi.1010761.s009.xlsx-Epi_GEMs-V5114
Genes (42): EDEM3, SARDH, CIDEB, BANP, STAM, PYHIN1, GALNT7, FBXO32, EIF3C, ELMO2, GLCCI1, DTX3, TIAM1, VNN1, DYNLT2, ULK1, F8A1, LRRC2, TMOD2, POLR2M, ZNF224, TTLL4, NPPC, MTERF2, CREB5, MAP7D3, GPR18, RNASEL, TDRD9, XPO6, PABPC3, HCAR3, MCTP1, VCAN, ABAT, TMPRSS11B, SLC25A20, C5orf63, ELK3, BRICD5, NUP107, IFITM10

Column: pcbi.1010761.s009.xlsx-Epi_GEMs-V5115
Genes (39): CNNM3, SDE2, TTN, FLVCR2, UBAP1L, PAPPA, SPARC, P2RY8, RUBCN, SFRP2, IL10RA, USP51, ATP5MGL, ACCS, SLC7A6OS, ISG20, TP53INP2, RCBTB1, JSRP1, B3GAT1, NOMO3, DPEP2, MGP, RSKR, TYMP, UBE2S, ADAM28, RFFL, GK5, HLX, ZNF41, ANTXR2, SLC35E2B, SCPEP1, ZNF28, COL6A2, BDKRB2, SSBP2, FOXO3

Column: pcbi.1010761.s009.xlsx-Epi_GEMs-V5116
Genes (38): MBNL3, FXYD3, TBC1D4, TBC1D2B, TBL1X, UBXN11, CTSW, MPZL3, NFKBIA, NCOA2, MIGA2, MCOLN2, PHACTR1, HIRA, TMPRSS11E, RASSF4, PRRX1, TGFB3, LIPE, RAD51B, TACC3, TLE4, IGF1, SDR42E2, NLRP2, GPATCH2L, RAB21, SEMA6B, CRCT1, ACTB, PAEP, TM6SF1, GRB10, MATN3, ZBED4, CCDC88B, PECR, BTN3A3

Column: pcbi.1010761.s009.xlsx-Epi_GEMs-V5117
Genes (40): RIN3, UBE2Q1, CRABP1, ZDHHC1, SLAMF6, RAD51D, APOM, RGS5, FAM117B, C5orf22, MESP1, FOXK1, TAGLN, SMOC2, RFWD3, ZNF43, TEP1, GPR68, NBL1, GCLM, NRL, MILR1, S100A9, NECAP1, ZSCAN9, KLRF1, ZHX2, QPCT, LIF, ZAP70, LYPD2, DISC1, RRM2, LIPA, MS4A7, EPS8L1, PANK3, ROBO4, CLDN14, CTSG

Column: pcbi.1010761.s009.xlsx-Epi_GEMs-V5118
Genes (41): PDE4D, SLC25A26, SMKR1, IFIT1, DNAAF1, GBP3, CTSB, GLCCI1, OSGEPL1, CCNB2, RETREG1, FAM174B, MICAL3, TDO2, SLC26A11, TIPE1, TNFSF15, PIK3CD, SPP1, SLC6A6, FDXACB1, RND1, TCFL5, PLCG1, HBB, LEF1, DOK3, ZNF793, NNT, IRAG2, HELLS, DUSP6, SETD1B, DPY19L3, DNAAF9, AMY2B, EFEMP1, TNFRSF10D, NUSAP1, KRT75, ZNF821

Column: pcbi.1010761.s009.xlsx-Epi_GEMs-V5119
Genes (39): SPRR2E, SMOC2, ZNF222, PRR5L, FCMR, MLC1, BATF, HCAR2, ZBTB7B, ITGAX, ZNF440, TYMP, TRIM73, DRC2, SLC40A1, ZCWPW1, ZSCAN12, DSE, ARHGAP11B, RPA1, SLC16A7, HSPA2, NCF2, ATP8B2, CA2, CASD1, REC8, RBM15, CLDN4, THBS2, CAV2, SLC51A, ATXN1, RNF43, ZNF160, ZNF585A, KIR3DL2, COX18, RAB33A

Column: pcbi.1010761.s009.xlsx-Epi_GEMs-V5120
Genes (35): TGFA, CAVIN2, RALGAPA2, CCDC191, SCAF8, WWP2, TMEM191B, ATE1, ST6GALNAC6, BCL9L, APMAP, CCDC7, DENND4B, IL23A, MMP13, SERTAD2, H1-3, JHY, HNMT, LRRC8C, CD7, PPP1R3F, BCAS1, METRNL, CBFA2T2, TMPRSS11E, BACH2, TLR6, TMT1A, APOL1, PTPN22, PXDN, PLEK, SPRR2F, KIAA0040

Column: pcbi.1010761.s009.xlsx-Epi_GEMs-V5121
Genes (40): TK2, ZNF2, PABPC1L, FSTL1, TMED8, SELENOM, TOR4A, ASB2, SNAI1, YPEL2, ITFG1, HOXB3, TCTN3, KSR1, APBB1, IGSF6, EPS8L1, MCAM, APLN, EOMES, FCRLA, SLC22A15, ZBTB2, VPS11, KDM4C, TNFSF12, ZNF211, CLDN10, WBP1, CAMTA2, LMTK3, GKAP1, ADGRE2, TMEM144, LAG3, BOLA2B, ZNF862, TNNC2, CD2, CABIN1

Column: pcbi.1010761.s009.xlsx-Epi_GEMs-V5122
Genes (40): ANKRD35, TUBGCP6, C2orf68, ZBTB37, RUNX1T1, IGFBP7, ZNF74, BEND7, IL9R, DUSP18, FAM78A, ZNF12, POU3F1, CFD, ZC3H12D, CLEC12A, ZNF48, ZNF783, USP10, TRAPPC2, SDR42E2, RIPOR2, PHF7, ETV2, TMF1, ISG20, SMCO4, SLX1A, RFESD, VILL, B3GNT7, PYROXD1, CHIC1, UCN, TBC1D4, MIA2, CD177, BRWD3, ZNF383, TMEM62

Column: pcbi.1010761.s009.xlsx-Epi_GEMs-V5123
Genes (41): PLA2G2A, HMBOX1, WNT10A, CEACAM21, COL5A2, NKAPD1, RAP1GAP2, TIMP3, SLC25A44, VIPR2, ATP9B, MAGIX, KCNMB3, CUX1, ZNHIT6, RHBDD1, CHMP7, SMIM43, EOMES, GOLPH3, IPO8, DISC1, CYSLTR1, UMAD1, DUOXA2, SLA, CABLES2, KLRC4, IL2, LRG1, SGTB, DENND11, LAIR1, STEAP4, FCGR2A, CAPN7, TLR1, NFE2L3, SEL1L3, IL23A, BNIP3

Column: pcbi.1010761.s009.xlsx-Epi_GEMs-V5124
Genes (39): CMTM8, TPCN2, DGKE, SRPX, GNG4, VIPR2, TTC7A, OSGIN2, MICAL3, ARRB1, KRT86, PARP16, LRRC26, LYNX1, INO80D, SLC16A4, CXCL10, ZNF865, KANK3, EPHA4, RUNX2, STEAP2, EXOC2, MICA, CEP128, S1PR3, MYL11, SLC31A2, ADAMTS6, ARL5B, TOP2A, PDGFRL, EPHX2, FILIP1, SP4, STXBP2, UNC13D, ZSCAN18, AMIGO2

Column: pcbi.1010761.s009.xlsx-Epi_GEMs-V5125
Genes (44): ZMYM3, MAML1, ZNF669, CA13, SDR16C5, CCNB1, POLH, UBR2, TGFBI, EGLN3, BATF3, ANKRD52, MFAP2, CA11, PLAGL2, SAMD10, PDGFRL, MLLT11, COL1A2, IVL, SERPINE1, CCN5, SEMA6A, WDSUB1, LUM, NBPF3, TTBK2, CLDN5, RGS4, TBXAS1, DIS3L2, TANGO2, PDIK1L, JAK2, RFTN1, TNFSF13B, CD247, NLRP3, S1PR1, ACTN1, ARL11, BRF1, IGFBP5, H4C3

Column: pcbi.1010761.s009.xlsx-Epi_GEMs-V5126
Genes (42): APOLD1, SPHK1, PDCD1, AP4B1, MFAP5, KANK3, ZSWIM4, ZNF708, ZNF169, EVI5L, OTUD3, EBI3, CTSK, PCBP3, SLC25A36, CEACAM6, SMIM22, PRPF3, KIF20B, APP, LPCAT1, CATSPERG, AP4E1, ACKR4, DUSP1, LY6G5C, IL33R, RNF168, TMEM71, TGM2, GCH1, CHI3L1, MED13, LAIR2, TCF4, BAG3, IKZF5, SAA2, REC8, CLNK, TXNDC16, RARRES1

Column: pcbi.1010761.s009.xlsx-Epi_GEMs-V5127
Genes (43): FGFBP2, GALNT10, KRT81, ZFPM1, FAM3D, CD86, FCGR2A, IKZF2, CD4, OTULINL, NFATC2, CDK5R1, CYYR1, BIRC3, OSGIN2, RBP7, TCF4, CLEC10A, SH2D1A, ZBED5, MAPKAPK2, RBM15, SIT1, LEPR, ARHGAP12, EVI5, GPRASP1, ANK3, CEP128, ZBTB26, ANKRD36C, PBX3, ZNF783, ZNF76, HP, ATP5MGL, CD247, KIF13A, SUGCT, APCDD1, SLFN11, MEPCE, MZF1

Column: pcbi.1010761.s009.xlsx-Epi_GEMs-V5128
Genes (39): ARSB, LRRC8B, SCPEP1, RAB24, INPP4B, IGFBP6, IGF2, ARMC2, MLC1, GKAP1, TNRC18, CNNM2, POLR3A, LTB4R, FAM177B, MRPS24, CCL3L3, PPP1R3D, SH2B3, ZNF549, FAM117B, CDCA7, SPINT2, SMARCD3, TCP11L2, TMEM176B, GPRIN3, KLHDC4, TMEM191C, ZNF432, THEMIS, FHL3, ZNF182, CRACR2A, RIPK3, USP19, SCML4, ADAMTS4, MKI67

Column: pcbi.1010761.s009.xlsx-Epi_GEMs-V5129
Genes (41): GABBR1, SLA2, DUOXA2, TMEM204, GPRC5A, PRRX1, S100A9, ZNF80, EPHB6, MICAL1, BLTP3A, HP, CEACAM1, ZNF263, STRN, FIBIN, ARMCX5, METTL22, MPP7, CCL4, TMEM154, ZNF281, SYTL2, PHF7, DCAF5, H4C8, DGAT2, SS18L1, PANK2, A2ML1, PERP, DAPK2, NREP, TOX2, NBPF20, PTPN12, SETD6, HOXB4, MAN2A1, ATP2B1, DES

Column: pcbi.1010761.s009.xlsx-Epi_GEMs-V5130
Genes (42): CAPN12, SLX1A, MCOLN1, CFD, RPUSD2, RPAP2, TUBB, ZFHX3, B3GNT5, SLC7A11, SEMA6A, GM2A, SF3A1, CNPPD1, SEMA6B, KLK11, PRSS27, IVL, PTCD3, VAMP1, FNIP2, ACER3, CCNA2, CMTM4, MICAL1, BTG1, STYX, MAP3K7CL, SRCAP, NOTCH1, RBSN, CAPN3, ZNF385D, ZSWIM1, LRG1, FOXJ2, TCF7, FGD2, ADPRM, RGS9, EPHA1, PLAG1

Column: pcbi.1010761.s009.xlsx-Epi_GEMs-V5131
Genes (37): THADA, BDKRB2, MXD1, ZNF487, ZNF141, DEPDC5, LEPR, CDK1, GAPDH, UNKL, CPEB4, INPP5A, NKG7, UGCG, MMP12, CYBRD1, KIR3DL2, SLC27A2, GNS, IRAG2, ZNF736, ASTE1, CLCN5, ATP2B1, IL13RA1, SELENOO, NR2F2, ZBTB10, MTRFR, RASGEF1B, TRIM35, ETV1, CLEC4C, SERPINB2, SOBP, SERPINB5, RAB24

Column: pcbi.1010761.s009.xlsx-Epi_GEMs-V5132
Genes (41): CCNB2, LGALS2, ZNF439, SLC2A11, ZNF814, VPREB3, C19orf38, GPCPD1, CD163, CAPS, NMUR1, DUSP6, SLC2A6, DIAPH2, SOBP, DGCR8, CALML3, UBE4B, CDH11, XPO1, PTPRJ, LRRC7, ABCB10, P2RX7, MMP10, RHBDF2, TNFAIP2, ZNF461, PRKACB, ANO9, LIX1L, ATP11B, ZNF155, AP1M1, MRI1, AGMAT, MZB1, ATXN3, PTGS2, NICN1, TLR5

Column: pcbi.1010761.s009.xlsx-Epi_GEMs-V5133
Genes (41): TRIM21, HES4, UBE4A, RAB24, FPR2, ZNF554, KDM6B, SH2B3, MAP2K6, ACSS2, TRIM52, ZNF844, CALHM2, ARMC2, CENPM, PPP1R35, GZMB, ZKSCAN2, KIAA0232, ALDH2, U2AF1L4, CBFA2T3, PROCA1, SEMA6B, TCIM, ANKRD42, ZNF701, UBE2C, SPTSSB, MRPS31, RANGRF, ZNF304, FRS3, KLRC2, TADA2B, PTPRN2, TAF1, ATP6V1E2, ZNF611, ZNF687, CEP85L

Column: pcbi.1010761.s009.xlsx-Epi_GEMs-V5134
Genes (36): NBPF14, SERPING1, ABHD15, BLTP1, RUNX1, MAP1B, PDE12, SENP1, TMEM106A, LPAR5, NACC2, ZNF263, TPCN1, TANGO6, CEP128, SYCE1L, ADAM19, LTBP4, THSD1, ZBTB39, OTULINL, TNFSF10, PRG4, KRT16, NOL12, IFI44, ABCA7, TNFSF12, SPRY1, CBLB, KLRG1, XRRA1, SAMD9, ARMC2, CRLF3, ZBTB20

Column: pcbi.1010761.s009.xlsx-Epi_GEMs-V5135
Genes (42): IFRD1, NOSTRIN, TIGD1, LGALS9B, CSNK2A2, PHF2, VEGFA, FAM24B, ZNF615, SOS2, PDZK1IP1, PTPRG, GPRASP1, IL6R, OSM, TATDN2, OPRM1, VPS52, JDP2, ARHGEF6, FBXO46, KCNE3, ZNF234, CCL4, DIAPH2, BGN, ASAP1, PIGM, TNFRSF1B, ZNF701, S1PR5, CMTR1, PROSER1, ICA1L, RNF157, SCYL3, INO80B, RAPGEF6, SMCO4, ADAM19, UCN, ANKMY1

Column: pcbi.1010761.s009.xlsx-Epi_GEMs-V5136
Genes (38): RAP2C, MROH8, ZNF320, INAFM2, C2CD2L, PDE2A, CEP128, AGAP2, IL12RB1, PRSS57, CLDND2, TCIM, TMIGD2, SFN, JSRP1, CCDC170, LRCOL1, HSPB8, FRMD4B, SLC2A11, CSTB, DRC8, ARMH1, APOBEC3H, INHBA, ZNF786, PRDX1, H1-4, VPREB3, GPRIN3, CEBPD, RGCC, PAPPA, CCL4, VIPR1, ATXN1L, SLC51A, MTM1

Column: pcbi.1010761.s009.xlsx-Epi_GEMs-V5137
Genes (40): TOR1AIP1, TIGD1, RAB20, ATP6V1E2, ZNF26, COL3A1, SLC25A45, SMIM43, COCH, KIF13B, SH3YL1, ACTA1, ACKR1, TGFBRAP1, PTPN22, UNC119, KRT14, BLOC1S3, KLRC1, MMP2, GRB10, IRF5, TSGA10, ZNF234, TCIM, C16orf54, RBM12B, ALDH5A1, TMEM168, GCSAM, LAIR1, LGALS9B, MASP1, ZSCAN9, PPM1M, MYO5A, ZNF611, SHISAL2A, IGFL2, PLAT

Column: pcbi.1010761.s009.xlsx-Epi_GEMs-V5138
Genes (41): SOCS7, C5AR2, VILL, CEP120, ZBTB25, LY86, SLC22A15, ZNF624, PCDH17, FIBIN, CSF2RB, KLHL17, ITPR2, JAK3, PIEZO1, MPZL3, CMTM8, COL4A1, AKTIP, ARRDC2, PALMD, RUBCNL, POM121C, RNF214, FANCA, SGIP1, IFIT2, SELENOP, HCAR3, RASA3, LAIR2, STC2, CR1, COL1A1, RIN3, ABTB3, SUSD1, PERP, KIAA0513, ANKRD36B, TAPT1

Column: pcbi.1010761.s009.xlsx-Epi_GEMs-V5139
Genes (44): CLIP4, TSPOAP1, CIART, DNAH1, DSP, DNASE1, C12orf42, CFL2, SLC26A11, APOD, ITFG1, CMTM8, PDP1, XKR8, RNF111, PLEKHG2, RXRA, ACADSB, CBX4, BCKDHA, MAML2, MTMR10, ARHGEF40, LGALS1, FLT1, GPR146, MGP, SENP3, LRRC2, ARHGEF37, DENND4B, NAIF1, CEP128, ZNF764, ZFYVE16, PTPRG, TPRG1, TGFB3, ALOX5, NAAA, FRZB, PREX1, IL1RN, PDP2

Column: pcbi.1010761.s009.xlsx-Epi_GEMs-V5140
Genes (41): ADPRM, PGM2L1, THRA, KLF7, QPCT, CD38, SHROOM4, ZBP1, PIAS2, LDB2, SLC45A3, ADAT2, GAN, CMTM4, PECAM1, ZNF302, CCN1, ZNF813, HP, SGSM1, CD247, SELE, PCDH1, PUS10, TP53INP1, FBXO32, COL12A1, HIP1, HAUS2, UBXN2B, SCX, KLF8, SLC4A7, DMKN, L3MBTL3, SLC38A10, JMY, AMTN, CDH23, ADARB1, EGR2

Column: pcbi.1010761.s009.xlsx-Epi_GEMs-V5141
Genes (44): CCL2, SEZ6, IER2, IL18RAP, STK32C, ZNF41, RNF113A, SPINK2, ACP5, PDGFA, EPB42, FZD3, CMTM8, MAFB, MAFF, KBTBD3, SLA, GBP5, RAB39B, MPP7, TNIK, SERPINB2, SULT2B1, RLF, SEMA3C, TMPRSS11E, TMEM191C, RAPGEF6, CTSC, MLKL, DPY19L3, POSTN, RAMP1, CLN8, G0S2, SARDH, STAT5A, ZDHHC1, FRMD3, PCGF3, PYROXD2, CD9, RAPGEF3, TSPYL4

Column: pcbi.1010761.s009.xlsx-Epi_GEMs-V5142
Genes (42): NKG7, MYD88, EXOC8, IRF2BPL, DAPK2, VIPR2, LFNG, PMP22, ZNF518B, ZNF224, HTRA3, DKK3, CXCL8, ACBD4, USP51, OAF, THAP6, DEPDC5, SIMC1, ZNF14, ZNF74, FASLG, DAPK1, NCF2, CHUK, ZG16B, RUBCNL, MTMR6, LYNX1, PTPRJ, RBP5, MYO15B, THEM4, SCML4, CA13, PSCA, COL17A1, PMAIP1, AXL, FMO5, RALGPS2, CXCL5

Column: pcbi.1010761.s009.xlsx-Epi_GEMs-V5143
Genes (41): EHF, RFESD, FAS, IDO1, SLC51A, HTRA3, ZNF160, MARCKS, CIITA, HELQ, GPR162, DGCR6, HMG20A, MAGIX, HAL, ZNF682, CAV2, SSTR3, TMEM140, STC2, PXDN, STK39, ZNF786, RABL2A, TFPI2, CNEP1R1, ZNF799, PKIG, BDKRB2, EGR2, PHF7, HGSNAT, NFAM1, KIF19, ITGA1, DPY19L3, KRT7, CST6, APOBEC3F, TRAF6, SPTSSB

Column: pcbi.1010761.s009.xlsx-Epi_GEMs-V5144
Genes (42): SCAPER, UVSSA, UBN2, INHBA, C2CD4B, LTA, CPE, MT1M, DCAF1, DTHD1, CAMKK2, DPT, MTMR10, PGM2L1, NEFL, MMP10, NRL, CEP85L, TMEM71, PTCH1, AFF1, RLN1, ZNF284, NAAA, SLC25A40, KIR3DL2, C1R, ELMO1, STEAP1, RNF39, RFTN1, CMTM4, PRDM8, MEOX1, MYEF2, KRT6C, ICA1L, DBT, DUSP1, GOLGA7B, CXXC5, WWC3

Column: pcbi.1010761.s009.xlsx-Epi_GEMs-V5145
Genes (40): FMNL3, ZG16B, RBL1, MAN2B2, PILRA, TIMD4, ZMAT3, NREP, APBB3, ZFAND4, POLR2J2, CXXC5, GPR160, MBNL3, FGFBP3, SYTL2, TMEM170B, KLRF1, TMEM71, TMTC1, SYNPO2, ITGA1, ABCA2, TNFRSF17, SLC18B1, ASAP1, ACCS, PPIF, SPIB, SLC25A53, PPM1A, HUS1B, TSC22D2, SIGLEC1, ZNF780A, DUSP4, PPM1M, ID4, ARL11, CYSRT1

Column: pcbi.1010761.s009.xlsx-Epi_GEMs-V5146
Genes (35): CCR2, APOBEC3D, CST3, OLFM2, MTMR6, S100A9, AOPEP, SLC2A4RG, TYMP, CSF1, SLC7A6, LIN37, KLRD1, C19orf47, NBPF11, UBASH3A, SCG5, APCDD1, ANO9, ARHGEF15, ARRDC5, UBE2V1, IPMK, SDC2, FABP4, RNF135, SLPI, PILRB, MARCKS, ANKRD28, FAM117A, KLHL6, ACKR3, STK26, CD8A

Column: pcbi.1010761.s009.xlsx-Epi_GEMs-V5147
Genes (36): PROX1, ZNF222, MBTD1, FN1, ARL17A, ATF5, PRDM15, PPM1L, C2CD2L, CST6, LDLRAD4, GABARAPL1, MICB, TDRD9, GALNT10, CPEB2, AMMECR1, TIPARP, AMT, CEP85L, ARL11, RETREG1, DNASE1L3, SETD1B, ZNF91, MZB1, MCAM, LYST, TMEM62, KIAA0825, FGFBP2, ZNF382, CP, GPR146, CLSTN3, HGF

Column: pcbi.1010761.s009.xlsx-Epi_GEMs-V5148
Genes (38): ZNF362, COL9A3, DYNLT2, SLC31A2, C18orf32, TK1, KLF11, SLC25A42, TMEM131, GCNT1, SMIM43, CENPW, TNFSF10, CD27, MXRA5, TNFRSF4, GK, TMPRSS2, CEP162, C1R, MMP3, TAF6L, H4C5, ERMP1, PRKCA, PAFAH2, CSGALNACT2, HIC2, ACKR1, AQP9, ZNF7, PHACTR1, KLHL28, ZNF439, CAVIN1, H4C16, PTGIS, IL10RA

Column: pcbi.1010761.s009.xlsx-Epi_GEMs-V5149
Genes (39): LMNA, TANGO6, LYNX1, FLT4, FTL, PROK2, IDNK, XKR8, LAT2, KLRK1, RNASEL, TSPAN1, BRICD5, TGFBR3L, SEPSECS, GBA2, FAM117A, DAB2, NECTIN4, CRLF3, NEIL2, CRCT1, PBX4, JMY, GBP5, SLC60A2, HMOX1, SFR1, CSF2RB, PLXND1, ASPN, SFN, TMEM106A, ZNF383, GZMM, SOD2, MIDEAS, FAM110D, JSRP1

Column: pcbi.1010761.s009.xlsx-Epi_GEMs-V5150
Genes (44): ZNF142, HIC2, DUOX1, IQCN, AGAP9, ZNF25, LIN37, TM7SF2, CSF2, MT1G, MT1M, ZNF180, ZFAT, CSF3, WDR37, EGFL6, P2RY14, FBN2, FBXO32, SH2D1A, CENPM, DTHD1, PYGL, TCHP, STAT4, KIR2DL1, CEP170, MTRFR, ARHGAP17, N4BP2, MINDY1, GCC1, HOXB3, HEPHL1, OGG1, RPAP1, ZBTB18, BLTP2, MPZL3, ADCK1, AQP1, GDF11, ZBTB7B, TTBK2

Column: pcbi.1010761.s009.xlsx-Epi_GEMs-V5151
Genes (40): SGMS2, PRDM1, FAM3D, FDXACB1, TMEM192, VIPR2, ATF3, C12orf75, RGL4, DHX57, NOTCH4, TBC1D19, SAMD9L, NEU3, KLHL17, LYPD3, SLAMF9, SEMA3B, STS, MYBL2, SLX4, MMP1, EIF5AL1, SLC6A6, DOCK11, PODXL, ACBD4, PHF8, CHI3L1, DENND4B, ZNF775, FAM117B, POLM, SLCO3A1, ATXN7L2, PDE3B, GCA, ALDH3A1, PWWP2A, FLT1

Column: pcbi.1010761.s009.xlsx-Epi_GEMs-V5152
Genes (38): DKK3, APLNR, LIPH, DLC1, PECAM1, ZNF517, IL3RA, FCSK, ZCWPW1, ETV1, RAB37, VPS54, DPF3, ZNF564, RCBTB2, ZNF668, ST6GAL1, PDZD4, STX1A, MPZ, GPX3, C18orf32, TMC5, TBC1D24, CRABP2, ZNF891, ZBED2, FCRL6, TAF1A, SEL1L3, GFI1, GPR183, P2RX7, NLRX1, RNF24, MICA, LRRC8D, MYLIP

Column: pcbi.1010761.s009.xlsx-Epi_GEMs-V5153
Genes (42): ZNF382, CEBPB, RABL2A, RGS4, SOCS2, JUN, PYGO2, GABARAPL1, TAS2R14, APOM, RDH5, STXBP4, SP140, SWT1, ID4, CEP85L, INKA2, SLC30A1, CTSB, ARID3B, CPM, ARHGAP19, PGAP6, CNNM2, EID3, SZT2, CPPED1, CARD11, LRIG1, MMP2, CD40LG, ZNF799, ZNF254, ARSB, TMCO6, SPOCK2, MCM3, VPREB3, PIGB, CD9, HEMK1, STARD4

Column: pcbi.1010761.s009.xlsx-Epi_GEMs-V5154
Genes (34): ADAP1, IL18R1, CDK5R1, ZKSCAN8, EPHA1, KANSL1L, IFI44L, SRD5A3, FBXO31, TRAPPC11, PRDX1, ID3, DENND6B, TNFSF14, CEMIP2, CA5B, NUP98, FLT1, TNNC1, ZNF296, ZNF790, CADM1, USP49, WBP1, PIF1, CDC42EP3, ACTN1, C1R, MYLIP, ANKRD36C, PRR4, SLFN12, MED14, PPP1R3F

Column: pcbi.1010761.s009.xlsx-Epi_GEMs-V5155
Genes (41): GDF10, PHC1, TEP1, ARHGAP29, PRKCD, NFE2, NCR3, ARAP2, NLK, GCSAM, SULT1A3, ITGA4, CSF2RB, EPB41, CD27, ZNF83, GEM, RIPK2, ZNF80, SNCG, TP53I11, FDXACB1, ARHGEF3, SPMIP4, CA5B, TSHZ1, MCAM, FOXK1, TRABD2A, CD74, MAP3K8, CLOCK, SERAC1, VILL, ZNF775, CXXC5, RBM14, CEACAM6, CEP126, SYNC, RBP7

Column: pcbi.1010761.s009.xlsx-Epi_GEMs-V5156
Genes (40): FLOT2, SLC25A45, IL12RB2, ZNF740, CPE, KLF8, TCF7L2, ADAMTS2, TTC21A, CMKLR1, CLDND2, FXYD2, TIRAP, AKR1C1, SOD2, CPM, TMPRSS11A, C17orf67, TMC5, RAB9A, RIC3, TYW5, MCM9, HEG1, FASLG, NBPF19, KANSL1L, CTSW, CD93, ZNF160, FAM184A, GALC, STS, GUCY1A1, CTSS, NMUR1, FANCB, SLC39A8, SFXN5, SLC36A1

Column: pcbi.1010761.s009.xlsx-Epi_GEMs-V5157
Genes (39): CA13, NCOR2, LPCAT4, SH2D2A, FBLN2, GSE1, BORCS6, ZNF765, RAD51B, NEU1, EXOG, ZGLP1, GSR, NPDC1, IGFBP6, KRT1, GABRP, SLC16A11, IFNG, SULT1B1, MARF1, PKIB, FLCN, NHSL2, PFN2, MSMB, TRIQK, NRROS, KIR2DL4, TAF1, ZNF785, AGAP2, COCH, MIA2, SNED1, LAMA3, MAFB, CD69, KIAA0586

Column: pcbi.1010761.s009.xlsx-Epi_GEMs-V5158
Genes (42): IRAK2, PTHLH, FAM3D, ARMH1, CDKN1A, IRF8, C19orf38, IL24, CSF2RA, MAL, CPNE7, C3orf62, HACD4, SIRPA, TARS3, TMEM176B, GSTP1, HTRA3, UTS2, LFNG, SUSD1, ANKRD55, PLXNA3, KLK5, H3C10, CBFA2T2, IQCN, IFNG, GMPR, A2ML1, CES4A, MYADM, CXCR6, C3, CPAMD8, APBB1, FCRLB, EFHC1, PDCD1, TGFBRAP1, MAP3K10, PBRM1

Column: pcbi.1010761.s009.xlsx-Epi_GEMs-V5159
Genes (41): CRCT1, CCDC102B, SMIM14, NLRC4, SORL1, APAF1, CHMP7, ZNF18, ATP6V1B2, TLR6, IPO8, MSC, ITGA5, KRT86, CXXC5, H1-3, UBAP1L, POLRMT, CXCR2, TMOD2, EDN2, CYB561D1, STAT5B, ZSWIM8, RASGRP1, WDSUB1, FAM162B, DMKN, COL6A2, CDC14A, CEACAM1, TM7SF2, PCYT2, MAPK8IP3, ISG20, GPC3, ZMYND11, SFRP4, NUAK1, ZBTB37, KRT1

Column: pcbi.1010761.s009.xlsx-Epi_GEMs-V5160
Genes (41): EVI5L, HCAR3, SLC9B1, CFH, RBM14, PYHIN1, RPS6KC1, FANK1, SLC1A7, ZNF525, TK1, ZBTB10, ZNF347, TRABD2A, SLC6A14, NCOR2, F8, METAP1D, ADAP1, IER3, SLC11A1, POLD4, TRAPPC8, CCDC126, BPIFB1, CD24, PCSK5, RNASEL, PCNA, PIAS2, KLHL18, TOP2A, KCNN4, SLAMF9, ASPN, ZNF687, ADAT2, RAB8B, USP19, CCR4, FLOT2

Column: pcbi.1010761.s009.xlsx-Epi_GEMs-V5161
Genes (42): TNFSF12, SHPRH, ZNF384, GPANK1, CXCL12, IL9R, TRERF1, BLTP3B, GLMN, ZNF516, ARID3B, C10orf95, HAS2, HLX, FZD3, PLTP, CD180, ICOSLG, ZNF441, SMIM1, ZNF786, ZNF891, EGR3, CD8A, DPF3, DHRS9, CD22, CNR2, ABCB10, LAMC1, SNX30, SLC40A1, DTX3, SNAPC1, IST1, ZNF331, QTGAL, PLCB1, DCAKD, MUC4, ARL11, CHI3L2

Column: pcbi.1010761.s009.xlsx-Epi_GEMs-V5162
Genes (40): ZNF14, CCDC3, IL2RB, IL2RA, NAGA, STXBP4, IL7R, NEO1, POU2AF1, GGT5, MOAP1, RP9, ZNF688, TCFL5, CCDC57, NAIP, NOCT, FUT8, DIAPH2, PLCXD1, ANKDD1A, PRSS22, CYSRT1, REC8, PAX5, TRERF1, FUT4, ZNF765, ANKS1B, CD247, FRY, HDC, PXK, SGSM1, TTC21B, LILRB4, PATL2, RASGRP1, TCEANC2, MICB

Column: pcbi.1010761.s009.xlsx-Epi_GEMs-V5163
Genes (37): ASS1, MEF2D, KLK1, UBASH3B, ARMH3, QTGAL, HNMT, MTMR11, FHIP2A, GTSF1, TXN, PSD4, ANK3, AKT3, KCNK5, F13A1, DHFR2, CEP290, XKR8, LPCAT1, CSGALNACT1, STX3, ATP10D, MEOX1, PPM1K, RGS14, TPPP3, CD300LB, CCDC9, FBP1, TMEM176B, SLC7A6, EDN2, SLAMF9, AZGP1, P2RX7, ZNF585B

Column: pcbi.1010761.s009.xlsx-Epi_GEMs-V5164
Genes (42): SYNPO, DEFB4A, COL13A1, USP21, RPS6KB1, SVIL, TBKBP1, THEMIS, KLHL25, CD72, MGRN1, CHCHD6, SERPINF1, CD7, LTC4S, VPS18, GATAD2B, LPAR5, FGD3, ETS2, ABHD15, CEP85L, KRT86, H2BC5, NFATC1, CACNA2D4, PLAG1, RFX2, ACVRL1, GASK1B, ZNF510, FAM53B, STRADB, CBFA2T3, LPIN2, ZNF100, CEACAM5, STAT4, IL2RB, SMOX, TRIM21, ARAP3

Column: pcbi.1010761.s009.xlsx-Epi_GEMs-V5165
Genes (42): FBLN2, AMT, SPINK5, CLCN5, S100A16, AMN1, NEDD1, ZNF510, RAB11FIP1, NFKBIA, GOLGA7B, BGN, CD68, SLC6A14, CD22, RBM43, FASTKD5, ZNF350, MYO1F, FAM53B, TDO2, FAM117A, ZBTB26, ANKRD36C, STATH, RBKS, ZNF502, JDP2, KCNMA1, NR4A3, MATK, POGLUT1, KRT81, ZKSCAN2, CXCL17, PPM1L, HTRA1, ZNF296, C2CD2L, YJEFN3, SPNS3, PTCH1

Column: pcbi.1010761.s009.xlsx-Epi_GEMs-V5166
Genes (40): ZNF319, ZNF701, LPIN2, CLN8, BCL6, PPIAL4G, ZNF251, CNR2, SEC24C, CNN3, HEATR5B, LPCAT2, INPPL1, SP4, GMIP, FAM53B, PDE4A, EPC2, CBFA2T3, RHPN1, PITPNM1, ACTR3B, SLC46A3, HMOX1, IL4R, MCTP2, APBB1, CIITA, DIAPH2, HIP1, GPAT3, LDLRAD4, HOXD8, TMEM156, SPAST, REC8, H3C10, AKR1C2, FAM221A, AGPAT3

Column: pcbi.1010761.s009.xlsx-Epi_GEMs-V5167
Genes (38): HSDL1, RASSF7, KLHL25, CAMK4, PTGS2, PDS5B, OSM, ZBTB38, MINDY1, UCN, FPR1, SMIM5, ADM5, ZNF792, SLC16A6, LRRC8C, RNF39, CCDC142, PRR14, RNASE6, ATP6V1E2, RPS6KA5, TNS2, ST3GAL2, ZNF467, PTGS1, INAFM2, IL13RA1, HIPK1, NQO1, BAMBI, ACSL4, PTPRO, SPHK1, PSCA, MROH8, MMP11, SMIM8

Column: pcbi.1010761.s009.xlsx-Epi_GEMs-V5168
Genes (42): IFI44, SEMA3B, PLCXD1, COLEC12, GBP5, MAN2A1, CEP128, MCM9, ZNF329, DPYSL2, ITGAM, TRAPPC14, PRXL2A, OSBPL7, SLC17A5, LRP3, CD6, CD3G, P4HTM, BTLA, PLEKHH2, HERC6, PGLYRP2, ZNF615, ABHD14A, PRIMPOL, TMEM176A, UNC119, SOAT1, IL33R, CIITA, ZNF561, PTCH1, ANKRD52, RNF144B, CIART, ZSCAN5A, SCGB3A1, CLEC4A, CTSW, C19orf33, ARMH1

Column: pcbi.1010761.s009.xlsx-Epi_GEMs-V5169
Genes (42): SERPINA1, NPEPL1, C19orf47, PXDN, ZNF800, SZT2, LRRC28, IL18RAP, DPT, CCR6, PTGER4, IVL, SPON2, TAF1, ANKRD35, ACBD4, FOXP3, TRIM59, FILIP1L, STARD9, SLA, POLH, DGKQ, PTGER2, MNT, RFX3, ZNF525, ZNF417, FGD2, UGGT1, FCRL6, PHC1, TNFAIP3, CXCL16, SAT1, MPP7, NRP2, TFEC, POGK, TESC, CHIC1, ITGB2

Column: pcbi.1010761.s009.xlsx-Epi_GEMs-V5170
Genes (42): MAP3K8, ZSCAN9, KRT7, HTRA3, MACIR, ACCS, RELL2, TRIM52, TNFRSF11B, GLCCI1, CA5B, GALNT7, MBOAT7, IL11RA, KLHL17, SLC25A44, GZMH, SLC36A1, PRSS27, RECK, PDK1, ITGB6, BATF, DLC1, SERPINB9, CRABP2, LCE3D, AARSD1, C12orf60, POLR3A, TRAPPC10, GUCY1A1, ZNF540, CEP170, GPD1L, RRAD, CDAN1, IFI27, ZNF765, ZNF595, LIPT2, ZC3H12D

Column: pcbi.1010761.s009.xlsx-Epi_GEMs-V5171
Genes (40): SMIM1, CYB5R5, ZBTB14, TPCN1, HTRA1, HARBI1, TBC1D31, UCHL1, PPP1R16B, CACNA2D3, RAP1GAP2, LEAP2, CD72, UTS2, SYCE1L, SCO2, AQP1, PMAIP1, CACNA1A, RANBP10, TMEM164, ID4, TGFBI, MYO7A, ZNF611, PROCA1, STX1A, CD248, MFAP2, KRT15, DSG3, TXN, FMO5, PBX4, DYNLT2, CCN5, CNTNAP3B, NLRX1, ARHGAP25, PDCD1
